Paper: PMC10218045
Gene lists read by software from the paper's tables and supplementary files (Rummagene). Names were converted to human gene symbols, whatever the organism studied; row order is not kept.

Column: genes-14-00961.nxml--Feature
Caption: top genes and miRNAs as when using only two omics data (as shown in **Table 7**)  The top five features selected by different methods for the gene, miRNA, and protein blocks, respectively, using the pathologic stage as the outcome. The symbol * indicates the evidence of the association between the feature and other types of cancer other than breast cancerGeneENSG00000176490MMGT1STOMFAM72B *DIAPH3RHBDF2CLEC14AERG *LDB2AK3P2YBX1P6-RN7SL378Phsa-miR-65032345AGID02152SLFN11AURKACDK1CAV1MAPK11RPS6H2BC3
Genes (14): MMGT1, LDB2, RPS6, MAPK11, RHBDF2, STOM, CDK1, CAV1, SLFN11, DIAPH3, AURKA, DIRAS1, H2BC3, CLEC14A
